Paper: PMC11251365 (part 2 of 8)
Source: Rummagene, which extracts columns of genes from supplementary tables. Genes are given as human symbols even where the study used another organism, and not in the table's order.

Column: 12864_2024_10573_MOESM1_ESM.xlsx-b_GEN_IDs-TES_Mediumpurple2
Genes (22): APH1A ARNT BOLA1 ITGA10 LYSMD1 MPZ MRPS21 NDUFS2 NUDT17 PI4KB POGZ POLR3C PRUNE1 RAB13 S100A10 SELENBP1 SEMA6C TMOD4 UFC1 VPS45 VPS72 ZNF687

Column: 12864_2024_10573_MOESM1_ESM.xlsx-b_GEN_IDs-TES_Green
Genes (511): AAR2 ABCB8 ABRAXAS2 ABT1 ACSF2 ACTG1 ADAM28 ADAMTS14 ADAMTS19 ADAMTS6 ADIPOR2 ADRB3 AGGF1 AK1 ALAD ALMS1 ALX3 AMMECR1L AMPD2 ANKDD1B ANKRD13D ANKRD34A ANKRD39 AP1G1 AP2A2 AP4E1 APOA1 AQP10 ARF3 ARFIP2 ARHGAP27 ARHGAP36 ARHGDIA ARHGDIG ARHGEF11 ARHGEF26 ARL16 ARL8A ARSA ATAT1 ATF4 ATG10 ATG4D ATP2B4 ATP5IF1 ATRAID ATXN7L2 AVPI1 B4GAT1 BAG3 BAHCC1 BBS7 BCHE BCKDK BHLHE23 BNIP3 BOLL BORCS6 BORCS8 BRINP2 CACNB1 CACNG1 CAMK2N2 CAP1 CARS1 CASTOR1 CDC26 CDC42SE1 CDC6 CDK2 CDK3 CDK5 CDK5R1 CDT1 CELF3 CENPF CENPI CFAP206 CHCHD10 CHEK1 CIART CKAP2 CLCF1 CLEC16A CLK2 CLU COL9A2 COMMD7 CORO1B CPSF7 CREBL2 CRELD1 CRTC2 CRYAA CSE1L CSK CSTF1 CSTF2 CTNND1 CTSA CTSD CUEDC1 DAO DBX1 DCP1A DDX28 DEF8 DENND2D DGUOK DHX57 DHX58 DHX9 DIRAS1 DIRAS3 DNMT3A DOLPP1 DPP8 DQX1 DUSP26 E4F1 ECHDC2 ECSIT EFNA1 EFNA2 EGF EHF EIF4EBP1 EIF4EBP2 EIF4G2 EIF5A2 ELAVL4 EMB EMG1 EPHB1 EPHX2 ERCC1 ERCC8 EVA1C EXOC5 FAAP24 FABP3 FAM110D FAM135A FASTK FBXO15 FDXR FEM1B FEZ1 FGFR3 FHOD1 FKRP FMC1 FNBP4 FOXS1 FRMD8 FST FSTL5 FURIN FZD2 G6PC3 G6PD GALK1 GATD3 GDF6 GHDC GIT1 GLMP GMPS GNGT2 GPAM GPCPD1 GPX1 GRK2 GRN GSE1 GTF2H3 GZMA H3-3A HAND1 HBS1L HCN2 HDHD3 HEPH HEY1 HFM1 HHLA2 HINT2 HLX HMGN2 HNRNPL HOXB2 HPS4 HSPA8 HSPB8 ID1 IDH2 IGDCC3 IGF2BP2 IL34 IL6R INPP5K INTS7 IRF2BP2 IRF7 IRX6 JMJD8 KANK3 KCNIP3 KCNK12 KHK KIF25 KIFBP KLHL11 KSR1 KTI12 LAMTOR1 LDLR LEMD3 LLGL1 LMAN2L LMBRD1 LRR1 LRTM1 LY96 LZTS2 MACROD2 MAGI2 MAP1LC3B MAP2K1 MAP2K3 MAP6 MAP7D1 MARS2 MAS1 MAX MBD1 MCL1 MCOLN1 MED29 MED9 MGAT1 MICU1 MINAR1 MIS12 MNS1 MOB3A MOCS3 MPP3 MPPE1 MRPL54 MRPS12 MRPS33 MSL1 MTA2 MTCH2 MTF2 MTX1 MYBPC3 MYO7B MYOC N4BP2L1 N4BP3 NAA25 NAA38 NAB1 NAGK NAP1L1 NCAPH NCKAP5L NDC80 NDUFA13 NDUFS5 NECTIN3 NEDD1 NEMF NEO1 NEU3 NIP7 NMRAL1 NMT2 NOP2 NR2C2AP NR2F6 NTPCR NUAK1 NUDT8 NYAP1 OGG1 OPTC OTOF PAIP2B PAK4 PALD1 PARM1 PARP10 PBDC1 PCBP2 PCBP3 PCNA PCNP PCYOX1L PELP1 PEMT PEX19 PGAP3 PHF20 PHF8 PHYHD1 PI4KA PIGZ PIK3R6 PITX1 PIWIL2 PKIG PLAA PLEKHA3 PLEKHH3 PLIN2 PLVAP PMS2 POLG POLR3F POU3F4 PPM1D PPP1R11 PPP4R2 PPP4R4 PRIM1 PRKAG3 PROCR PRR18 PSMA2 PSPN PTCH2 PTF1A PTK2 PTMA PTPN18 PURA PYGO2 QRFP QTRT1 RAB17 RAB25 RAB7B RABEP1 RABL3 RAI2 RAP1GDS1 RARA RASSF2 RBBP4 RBMS2 RCCD1 RCE1 RELT REX1BD RFC5 RGS17 RHOBTB2 RIOK3 RIOX1 RNF214 RO60 RPE65 RPIA RPL22L1 RPS6KA6 RPS6KC1 RPTOR RPUSD3 RRBP1 RSAD1 RSRP1 RTN4R RXRA SAXO1 SCYL1 SDHD SDR39U1 SEC22C SEC23A SELENOH SELPLG SEMA4C SERPINE2 SF3A2 SFN SFRP2 SFRP5 SGTA SH2D2A SH3GLB2 SHD SHE SHMT2 SIN3B SLC16A14 SLC19A3 SLC25A39 SLC2A4RG SLC30A5 SLC35A1 SLC35A2 SLC35E4 SLC48A1 SLC50A1 SLC66A1 SLC6A9 SLITRK2 SLMAP SMAD6 SMIM12 SMIM29 SMOC2 SMPD1 SMPD3 SMTNL1 SNX33 SOCS5 SORBS3 SOWAHD SOX12 SPATA2L SPOCK2 SPRYD3 SRSF7 ST6GALNAC6 STARD7 STIM1 STXBP1 SUOX SYF2 SYPL2 TAF1B TARS2 TASP1 TBC1D22A TBC1D23 TBP TECTB TEPSIN TFB2M TGFA THOP1 TICAM1 TIMM10B TLE5 TMC5 TMC6 TMCO6 TMED7 TMEM101 TMEM120A TMEM132E TMEM222 TMEM230 TMEM278 TMEM35B TMPRSS3 TMUB2 TNFRSF21 TNPO1 TOLLIP TOMM70 TOX2 TP53RK TPGS2 TRA2B TRAPPC14 TRIM23 TRIM45 TRMT61B TRPC1 TSHR TSNAX TSPAN5 TSTD2 TTC31 TYSND1 TYW2 UBALD2 UBE3A UBTD1 UBTF UBXN10 UCHL3 UFSP2 UGCG UPF2 USF1 USHBP1 USP43 USP6NL VASN WDR24 WDR4 WDR76 WNT2B ZBTB7A ZC3H10 ZC3H12A ZDBF2 ZDHHC20 ZDHHC23 ZDHHC5 ZNF362 ZNF653 ZNG1A ZNHIT6 ZNRD2

Column: 12864_2024_10573_MOESM1_ESM.xlsx-b_GEN_IDs-TES_Turquoise
Genes (2421): AAGAB AAMDC AAMP AASS AATF ABCA13 ABCA4 ABCA7 ABCB5 ABCC4 ABCD2 ABCG2 ABHD10 ABHD12B ABHD2 ABL2 ABR ABRACL ACACA ACADL ACADM ACAN ACBD5 ACBD6 ACER2 ACOT12 ACOT7 ACOT9 ACSL3 ACTR3B ACTR6 ACVR1B ACVR2A ADAD1 ADAM10 ADAM22 ADAMTS20 ADAP1 ADAP2 ADARB1 ADAT2 ADCK2 ADCY1 ADCY6 ADCYAP1R1 ADGRB3 ADGRD1 ADGRF4 ADIG ADIPOQ ADORA3 ADPRH ADPRM ADPRS ADRA1D ADRA2A ADRB2 AEN AFG2A AFG2B AFTPH AGAP2 AGFG1 AGMO AGPAT3 AGPAT4 AGTR2 AGTRAP AGXT AHCTF1 AHCY AHSA1 AIDA AIFM2 AK6 AK9 AKR1A1 AKT1 AKT3 ALCAM ALDH1A2 ALDH1A3 ALDOC ALG1 ALG12 ALG14 ALG5 ALG9 ALKAL1 ALKBH2 ALKBH4 ALPK1 ALS2CL ALX1 AMBP AMD1 AMDHD2 AMER1 AMMECR1 AMOTL1 AMPD1 ANAPC2 ANAPC7 ANGPTL3 ANK2 ANK3 ANKH ANKRD16 ANKRD2 ANKRD22 ANKRD28 ANKRD31 ANKRD34B ANKRD50 ANKS3 ANKZF1 ANP32A ANP32E ANTKMT ANXA10 AP1AR AP2B1 AP3B2 AP3D1 APBA2 APOA4 APOD APRT APTX AQP4 ARAP1 ARAP2 ARHGAP24 ARHGAP26 ARHGAP40 ARHGAP42 ARHGAP45 ARHGAP6 ARHGEF10L ARHGEF9 ARID1A ARID2 ARID3A ARID5A ARID5B ARK2C ARL13B ARMC1 ARMC7 ARMC8 ARPC3 ARRDC3 ARSB ASB1 ASB10 ASB11 ASB16 ASCC1 ASCC2 ASCL2 ASIC5 ASTN2 ASXL3 ATF1 ATG101 ATG3 ATG4C ATL1 ATL2 ATOH1 ATOSB ATP10D ATP13A2 ATP13A3 ATP1A1 ATP1B1 ATP2A2 ATP2C2 ATP6V0B ATP6V0E1 ATP7A ATP8B3 ATPAF2 ATXN7L1 AUH AURKA B3GALNT2 B3GNT4 BABAM2 BACE1 BACH1 BAG1 BAG2 BAHD1 BAP1 BARD1 BARHL1 BARX2 BATF3 BAZ1A BAZ1B BCAS3 BCDIN3D BCL10 BCL9L BCLAF1 BCLAF3 BCOR BCORL1 BDH1 BECN1 BFSP1 BHLHE22 BHLHE40 BHLHE41 BICDL1 BIVM BLM BLTP1 BLTP2 BLVRA BMI1 BMP3 BMP5 BPIFB2 BPIFC BRAF BRAP BRD1 BRD3 BRD7 BRDT BRPF1 BRWD3 BSPRY BTBD19 BUB1 BYSL BZW1 C1QTNF8 C2CD2L C3AR1 C6 C8G CA4 CA7 CAB39 CABLES1 CABP2 CABP7 CACNA1H CACNA1I CACNA2D1 CACNA2D2 CACNA2D4 CACNG3 CADPS CADPS2 CALB2 CALCB CALHM1 CALHM3 CALN1 CALU CAMK1G CAMK2A CAMK2G CAMKK1 CAMKK2 CAMSAP1 CANX CAPZA1 CARD10 CARD19 CARD9 CARM1 CARTPT CASP7 CASP8AP2 CASZ1 CBFA2T2 CBL CBLN1 CBX2 CBX5 CBX8 CCDC125 CCDC14 CCDC148 CCDC172 CCDC178 CCDC183 CCDC191 CCDC40 CCDC51 CCDC57 CCDC60 CCDC61 CCDC73 CCDC88A CCDC91 CCDC93 CCK CCL28 CCNA1 CCNA2 CCNDBP1 CCNJ CCPG1 CCR4 CCR5 CCR7 CD164 CD180 CD274 CD28 CD81 CDA CDC14B CDC20B CDC27 CDC34 CDC5L CDC73 CDCA3 CDCA7L CDH17 CDH23 CDH9 CDHR2 CDK12 CDK14 CDK15 CDK18 CDK2AP1 CDK5RAP1 CDK5RAP3 CDK8 CDKN2C CDR2 CDR2L CEBPB CEBPZ CENATAC CENPM CENPW CEP104 CEP120 CEP131 CEP164 CEP250 CEP68 CEP78 CEP85 CER1 CERK CERS1 CERT1 CFAP20DC CFAP53 CFI CFLAR CGGBP1 CHAC2 CHAF1A CHAF1B CHAMP1 CHAT CHCHD3 CHEK2 CHMP1A CHMP1B CHMP4B CHPF2 CHRAC1 CHRDL2 CHRM4 CHRM5 CHRNA5 CHST8 CHSY1 CHTF18 CHTF8 CIAO3 CIC CIITA CINP CISD2 CISH CIT CKMT2 CLASP1 CLCN1 CLCN3 CLCN7 CLIC4 CLINT1 CLIP2 CLNK CLOCK CLPB CLRN1 CLSPN CLSTN3 CLUH CMAS CMBL CMC1 CMSS1 CMYA5 CNGA3 CNGB3 CNIH3 CNNM4 CNOT1 CNOT10 CNOT4 CNOT6 CNOT6L CNP CNPPD1 CNPY3 CNRIP1 CNST CNTN5 CNTNAP4 COBLL1 COL22A1 COL26A1 COL8A2 COMMD3 COMTD1 COPG2 COPRS COQ10B COQ9 CORO1C CPAMD8 CPE CPN2 CPS1 CPSF1 CPSF4 CRACR2A CRAT CRB2 CRBN CRCP CREB3L4 CREBBP CREG1 CREG2 CREM CRHBP CRISP2 CRISPLD1 CRK CRKL CRLS1 CRMP1 CRNKL1 CROT CRPPA CRTAC1 CRYBA1 CRYBB2 CRYBB3 CSDE1 CSMD1 CSMD3 CSRNP1 CTDSP1 CTDSPL CTIF CTNNAL1 CTNNB1 CTNS CTPS1 CTR9 CTSE CTXN2 CTXND1 CUL5 CUZD1 CWC25 CWF19L1 CWF19L2 CX3CL1 CXCL14 CXCR5 CYRIA CYS1 CYSLTR2 CYSTM1 CYTH4 D2HGDH DAB1 DACH1 DAGLB DAPK1 DAPK3 DAXX DAZAP1 DAZAP2 DBF4B DBNDD1 DBNL DBR1 DBX2 DCAF10 DCLRE1A DCLRE1B DCLRE1C DCPS DCTN4 DCUN1D1 DDHD2 DDIT4 DDX1 DDX10 DDX27 DDX31 DDX3X DDX42 DDX5 DDX55 DEAF1 DEF6 DENND11 DENND4B DERL3 DGCR2 DGKK DHDDS DHODH DHRS13 DHX29 DHX30 DHX32 DHX35 DHX37 DIABLO DIAPH2 DIDO1 DIO2 DIP2C DIPK2A DIS3L DKC1 DKK1 DLK2 DLST DLX6 DMAC2L DMBX1 DMRT1 DMRTB1 DMXL2 DNAH9 DNAI4 DNAJA3 DNAJA4 DNAJB1 DNAJB2 DNAJC1 DNAJC10 DNAJC12 DNAJC19 DNAJC8 DND1 DNM3 DNPEP DNTTIP1 DOCK1 DOCK10 DOK2 DOK4 DOK6 DOK7 DPAGT1 DPF3 DPH6 DPM1 DPP6 DPYSL2 DRC10 DRC5 DRD3 DRG1 DROSHA DSG2 DSTYK DTNB DTWD2 DTX2 DUS1L DUSP10 DUSP11 DUSP15 DUSP16 DUSP19 DUSP28 DUSP29 DUSP3 DUSP4 DUSP5 DUSP6 DUT DYNLRB1 DYNLT5 DYRK2 DZIP1 E2F3 E2F8 EARS2 EBF2 ECEL1 EDEM3 EDN1 EED EEF1AKMT2 EFCAB14 EFHD2 EFL1 EHBP1 EHHADH EIF2A EIF2AK1 EIF2B1 EIF2B4 EIF2B5 EIF3B EIF3D EIF4A2 EIF4E EIF4E2 EIF4G3 EIF6 ELAC2 ELAPOR2 ELF1 ELFN1 ELK3 ELK4 ELMOD2 ELMOD3 ELOA ELOVL3 ELOVL4 ELOVL6 ELP3 ELP6 EMC7 EMILIN3 EN1 ENHO ENOX1 ENPP7 EOMES EPC2 EPHA10 EPHA7 EPHA8 EPHB2 EPN2 ERCC4 ERGIC1 ERI2 ERRFI1 ESF1 ESPN ESPNL ESRP2 ESRRB ESS2 ESYT3 ETFDH ETV1 ETV3 ETV6 EVC2 EXOC4 EXOC8 EYA1 EYA3 EYA4 F13A1 F2RL1 F2RL3 FABP1 FADD FAH FAIM2 FAM110C FAM114A2 FAM13B FAM163A FAM171A1 FAM171B FAM174B FAM184B FAM185A FAM193A FAM20B FAM222B FAM237A FAM241A FAM76A FAM76B FAM91A1 FANCC FANCI FANCL FARS2 FARSB FAT2 FAT4 FBLN7 FBXL14 FBXL18 FBXO11 FBXO16 FBXO25 FBXO34 FBXO38 FBXO39 FBXO43 FBXO45 FBXO48 FBXW11 FBXW2 FCHSD2 FDFT1 FDX1 FEM1A FER1L5 FGD2 FGF10 FGF13 FGF5 FGFR1OP2 FGGY FH FHAD1 FHDC1 FHIT FJX1 FKBP7 FKBP9 FMN1 FNBP1 FOSB FOXD1 FOXE1 FOXE3 FOXJ1 FOXN3 FOXO1 FOXP4 FPGS FREM2 FRMD3 FSD1L FSTL1 FSTL4 FTSJ3 FXN FXYD2 FYTTD1 FZD10 FZD5 G2E3 G3BP1 GAA GAB1 GABRG1 GAL3ST2 GALK2 GALNT16 GALNT17 GALNT3 GALNT6 GALR2 GALT GANAB GAREM1 GARNL3 GART GBF1 GBX1 GCHFR GCLC GCM1 GDA GDE1 GDF10 GDF5 GDPD2 GFRA1 GFRA2 GGA1 GGA3 GGT1 GHSR GIGYF2 GIMD1 GINS2 GINS4 GIPC3 GIT2 GJB7 GJC1 GJE1 GLA GLB1L GLDN GLIS1 GLOD5 GLP1R GMEB2 GMNC GNAT1 GNAT2 GNAT3 GNB4 GNB5 GNE GNG12 GNG13 GNG2 GNG4 GNG5 GNG7 GNL3 GNMT GNPTG GOLPH3L GORAB GORASP2 GOSR2 GP9 GPAT2 GPATCH2L GPATCH3 GPC1 GPC3 GPI GPN2 GPN3 GPR132 GPR137C GPR146 GPR148 GPR15 GPR157 GPR161 GPR162 GPR19 GPR26 GPR27 GPR39 GPR55 GPR82 GPR85 GPRIN3 GRAMD4 GRHL1 GRHL3 GRIA3 GRID2IP GRIK1 GRIK2 GRIN3A GRK6 GRM3 GRPEL2 GRXCR2 GSG1L GSPT1 GSR GTF3C2 GTF3C4 GTF3C6 GTPBP1 GTPBP10 GUCA1C GUCY1B1 GUF1 HABP4 HAGH HAP1 HAPLN2 HAPLN4 HASPIN HAUS6 HAX1 HCRTR2 HDAC3 HDC HDDC3 HDGFL2 HDX HECTD3 HELQ HERC3 HGSNAT HIP1 HIVEP1 HIVEP2 HLCS HMGB3 HMGCLL1 HMGXB3 HMX3 HNRNPA1 HNRNPDL HNRNPM HOPX HOXA13 HOXB1 HOXC13 HOXD11 HOXD12 HPCAL4 HPDL HPGDS HS3ST6 HS6ST1 HS6ST2 HSBP1L1 HSD17B7 HSDL1 HSPA12A HSPA5 HSPBAP1 HSPH1 HTR1F HTR2A HTR5A HTR6 HTR7 HYAL4 HYCC2 HYLS1 HYOU1 IBSP ICAM5 IDNK IDUA IFFO2 IFNAR1 IFNLR1 IFT122 IFT22 IFT25 IFT38 IGF1R IGF2BP3 IGFBP5 IGFN1 IGSF5 IK IL12RB1 IL15 IL16 IL17RC IL1RAPL2 IL20RA IL21 IL2RG ILF3 INA INAFM2 INAVA INCENP ING1 ING2 ING4 ING5 INHBA INO80D INPP5D INPP5E INPP5F INSL5 INSR INTS2 INTS9 INTU IP6K2 IPO9 IQCH IQSEC3 IRAK2 IRF2 IRF6 IRS1 IRS2 IRX4 ISCA2 ISG20L2 ISM1 ITGB3BP ITGBL1 ITIH2 ITPRIPL2 ITSN1 JAM2 JCAD JHY JKAMP JMJD1C JPT2 KANSL1 KAT6B KAT8 KATNIP KBTBD3 KBTBD4 KCNE2 KCNE3 KCNH5 KCNH7 KCNJ11 KCNJ13 KCNJ4 KCNK5 KCNQ2 KCNS1 KCNT1 KCNV1 KCTD15 KCTD18 KCTD20 KCTD6 KDF1 KDM1A KDM2B KDM4A KDM4B KDM8 KHDRBS2 KHSRP KIAA1549 KIAA2013 KIF1A KIF20A KIF20B KIF23 KIF4A KIF7 KIFC3 KIRREL3 KLC4 KLF13 KLF5 KLF7 KLF9 KLHDC1 KLHDC7A KLHDC8B KLHL10 KLHL13 KLHL15 KLHL18 KLHL21 KLHL23 KLHL25 KLHL40 KLHL42 KLRG1 KMO KMT5B KPNA2 KPNA5 KPNA6 KRT222 KRTCAP3 KSR2 KYAT1 L3MBTL3 LAD1 LAMB3 LANCL1 LARGE1 LARP4 LARP4B LARS1 LAT2 LCA5L LDB2 LEMD2 LEO1 LGI3 LGR4 LGR5 LGR6 LHFPL3 LHPP LHX1 LHX2 LHX3 LHX6 LIFR LINGO1 LINGO2 LIPT2 LMBR1 LMBR1L LMF1 LMO1 LMO3 LMTK1 LMTK2 LMX1A LNPEP LONRF2 LONRF3 LOXL4 LPCAT3 LPGAT1 LRFN5 LRIF1 LRP5 LRPAP1 LRRC10 LRRC2 LRRC31 LRRC34 LRRC38 LRRC47 LRRC49 LRRC58 LRRC70 LRRC72 LRRC73 LRRC75B LRRC8D LRRK2 LRRN1 LRWD1 LSM1 LSM10 LSM12 LTBP1 LYPD6B LYRM4 LYSMD4 MAB21L2 MACC1 MACO1 MAD1L1 MAD2L1 MAEL MAFF MAFG MAL2 MAMDC2 MAMDC4 MAML1 MANSC4 MAP1B MAP1LC3C MAP2 MAP2K4 MAP2K5 MAP3K15 MAP3K3 MAP3K8 MAP4 MAP4K3 MAP4K4 MAP4K5 MAP6D1 MAP7D2 MAPK1 MAPK1IP1L MAPKAP1 MAPT MARCHF1 MARCHF3 MARCHF4 MARCHF7 MARK2 MASP1 MAST2 MAT2A MATN1 MATN4 MB MB21D2 MBD3 MBOAT1 MC4R MCCC1 MCEE MCF2 MCFD2 MCM10 MCM3 MCTP1 MCU MDC1 MDFIC2 MDGA2 MDH2 MDM4 MED13 MED18 MED7 MEGF9 MEIG1 MEIOB MEIOC MELTF MEP1B MEPE METTL14 METTL15 METTL18 METTL25 METTL25B METTL3 MEX3B MFN2 MFNG MFSD11 MGAT2 MGAT4B MGME1 MGRN1 MGST1 MIA3 MIDN MIEF2 MIIP MILR1 MIMS1 MINDY1 MINPP1 MIS18BP1 MITF MIX23 MKI67 MKRN2 MKRN2OS MKS1 MLIP MLLT10 MLLT3 MLXIP MLYCD MMAA MMP24 MN1 MND1 MNT MNX1 MOB1B MOB3C MOCOS MOGAT1 MORC2 MOSMO MPHOSPH10 MPHOSPH6 MPI MPLKIP MPP1 MPPED2 MPZL3 MRC2 MRM1 MRM3 MRNIP MRPL13 MRPL14 MRPL18 MRPL19 MRPL27 MRPL33 MRPL45 MRPL46 MRPL57 MRPS6 MSI2 MSMP MSRB1 MSS51 MSTO1 MTARC2 MTERF4 MTG2 MTMR7 MTMR9 MTTP MUC13 MUC4 MVB12B MVK MYBPH MYC MYH15 MYH7B MYL10 MYL2 MYMK MYO18B MYO1C MYO9B MYOM2 MYOM3 MYORG MYOZ3 MYRF MYSM1 NAA35 NAALADL2 NAB2 NADK NAGLU NALF2 NANP NANS NASP NATD1 NBEA NCAM1 NCAM2 NCAPD3 NCDN NCK2 NCMAP NCOA4 NDFIP1 NDOR1 NDRG3 NDUFA8 NDUFA9 NDUFAF2 NDUFAF3 NDUFAF6 NDUFAF7 NDUFB8 NDUFV2 NECAP2 NEGR1 NEIL3 NEK4 NEK7 NELFA NEU2 NEU4 NEURL1 NEXMIF NFATC3 NFE2L1 NFE2L3 NFIL3 NFKBID NGLY1 NGRN NHEJ1 NIPAL1 NIPAL4 NKRF NKX2-3 NKX2-5 NKX6-3 NLRC3 NME2 NME7 NMRK1 NMT1 NOC2L NOL4L NOL6 NOL9 NONO NOP58 NOP9 NOS2 NOTUM NOX4 NOXA1 NPC1L1 NPEPPS NPFFR1 NPFFR2 NPHS2 NPM1 NPPA NPR3 NPRL2 NPRL3 NPY1R NPY2R NR0B2 NR1D1 NR1D2 NR1H4 NR3C2 NRBP1 NRG1 NRG2 NRK NRROS NSD2 NSF NSRP1 NSUN5 NT5C2 NT5C3B NT5E NTNG1 NTS NTSR1 NUBPL NUCKS1 NUDCD3 NUDT13 NUDT3 NUDT5 NUDT7 NUP188 NUP214 NUP85 NUS1 NUTF2 NWD2 NXNL1 NYX OLFM1 OMA1 ONECUT1 OPA3 OPCML OPHN1 OPRK1 ORAI1 ORC1 ORC4 OSBPL1A OSBPL3 OSBPL8 OSMR OTOA OTOG OTOP1 OTOP2 OTOP3 OTP OTUD6B OTX2 OXLD1 P2RX4 P2RX5 P2RX6 P2RY1 P2RY13 P3H1 P4HA2 PABPN1L PACSIN3 PAIP2 PAK5 PAMR1 PAN3 PANK1 PANK2 PANX2 PAPOLG PAQR9 PARD3 PARN PARP11 PARP6 PARP9 PASK PATZ1 PAXX PBXIP1 PCBD1 PCCB PCDH10 PCDH15 PCDH17 PCID2 PCLAF PCLO PCNX1 PCP2 PDCD2L PDE10A PDE11A PDGFA PDIA3 PDIA5 PDILT PDK1 PDLIM2 PDXK PEDS1 PELI2 PEX10 PEX11G PEX14 PEX5 PEX7 PGD PHACTR1 PHACTR2 PHACTR3 PHACTR4 PHF2 PHF24 PHLPP1 PHOSPHO2 PHOX2A PHPT1 PIAS4 PIGA PIGF PIGQ PIGT PIGW PIGY PIK3AP1 PIK3C2G PIRT PITPNA PITPNM2 PITX3 PIWIL1 PKIA PKM PKNOX1 PKP1 PLA2G12B PLA2G4E PLA2G6 PLCXD3 PLD5 PLEKHG5 PLEKHG7 PLEKHH2 PLEKHJ1 PLEKHO1 PLK3 PLPBP PLPP1 PLPP5 PLPPR3 PLPPR4 PLPPR5 PLRG1 PLS1 PLXNA4 PMF1 PMM2 PMPCA PNPLA1 POFUT3 POLE POLE4 POLR1B POLR1F POLR1H POLR3E POMGNT1 POMK POSTN POT1 POU2F1 POU3F2 POU3F3 POU4F1 PPA1 PPARA PPARD PPARG PPAT PPIE PPIG PPIL3 PPIP5K1 PPIP5K2 PPM1B PPM1E PPP1R12A PPP1R13B PPP1R14D PPP1R15B PPP1R17 PPP1R2 PPP1R3B PPP1R3G PPP1R8 PPP2R2B PPP2R5A PPP2R5C PPP2R5D PPP2R5E PPP3CC PPWD1 PRDM11 PRICKLE2 PRKAG2 PRKN PROK2 PROM2 PROSER2 PROX2 PRPF38B PRPF40A PRPH2 PRPSAP1 PRR12 PRR5 PRR5L PRSS12 PRUNE2 PRXL2A PSEN2 PSMA4 PSMB1 PSMB2 PSMC6 PSMD1 PSMD11 PSTPIP1 PSTPIP2 PTCHD1 PTCHD4 PTGDR PTGES2 PTGR3 PTH PTHLH PTP4A3 PTPDC1 PTPN3 PTPN9 PTPRO PTPRR PTPRU PTX4 PUM1 PUS10 PUS3 PWP1 QRFPR QSOX2 QTGAL QTMAN R3HDM2 R3HDM4 RAB11A RAB11FIP1 RAB11FIP2 RAB11FIP3 RAB11FIP4 RAB20 RAB24 RAB26 RAB33B RAB35 RAB37 RAB39A RAB3B RAB40C RAB42 RAB5B RABGEF1 RABL6 RACGAP1 RAD51D RAD54B RAD54L RADIL RAG1 RAI14 RALGPS1 RAMAC RAP2A RAP2B RAPGEF1 RASA2 RASGEF1B RASGRF1 RASL12 RASSF6 RAVER2 RBBP5 RBBP6 RBBP8 RBBP8NL RBIS RBKS RBM15 RBM15B RBM18 RBM20 RBM22 RBM24 RBM25 RBM26 RBM39 RBM6 RBMS3 RBMX RBP5 RBPJL RCAN1 RCAN3 RCL1 RCN1 RCN2 RCOR3 RCSD1 RDX REELD1 REEP1 REEP5 REN RETREG2 RETREG3 REXO5 RFC2 RFLNA RFX2 RFX5 RFX6 RGN RGS1 RGS13 RGS14 RGS21 RGS3 RGS9BP RHAG RHCE RHO RHOF RHOT1 RHPN2 RIBC2 RIC3 RIGI RIT2 RLF RMND1 RNASEH2B RND1 RNF111 RNF130 RNF135 RNF144A RNF145 RNF152 RNF157 RNF166 RNF19B RNF215 RNF216 RNF223 RNF25 RNF26 RNF44 RNF7 RNLS RNPC3 RNPEP ROBO2 ROS1 RP1L1 RP9 RPA2 RPAIN RPE RPF1 RPH3AL RPL3 RPL31 RPL7L1 RPN2 RPRD1A RPRD2 RPS19BP1 RPS20 RPS21 RPS6KA5 RPS6KB1 RPUSD1 RPUSD4 RRAD RRP1B RSPO1 RSRC1 RTF1 RTF2 RTN1 RTN4 RTN4RL1 RUBCN RUFY3 RUFY4 RUMY1 RUNDC3A RUNX2 RWDD2B RXFP3 RXRG S100B S100Z S1PR4 SACK1A SACK1C SAG SALL4 SAMD13 SAMM50 SANBR SAP130 SAP30L SARS1 SART3 SATB1 SAYSD1 SBF1 SCAMP2 SCAMP4 SCAP SCARB2 SCD5 SCFD2 SCN3B SCNN1G SCP2 SCT SDHAF3 SEC11C SEC23B SEC24D SEC61A2 SEC61G SEC63 SEL1L3 SELE SELENOI SELENOM SELENOO SELENOS SELENOT SEM1 SEMA4D SEMA6B SENP5 SEPTIN6 SEPTIN8 SERPINB5 SERTM2 SETD4 SF3A3 SF3B1 SFPQ SFRP4 SFT2D3 SFXN1 SFXN4 SFXN5 SGCZ SGK3 SGO2 SGSM2 SGTB SH3BP5 SHANK2 SHC3 SHC4 SHCBP1 SHISA6 SHOC2 SHQ1 SHROOM3 SI SIAH2 SIDT1 SIGLEC15 SIL1 SIMC1 SIX3 SKA2 SKIC3 SKIL SKOR2 SKP2 SLAIN1 SLC10A4 SLC12A8 SLC13A1 SLC13A3 SLC16A12 SLC16A6 SLC16A8 SLC17A9 SLC19A1 SLC19A2 SLC1A3 SLC1A4 SLC23A3 SLC24A5 SLC25A15 SLC25A20 SLC25A37 SLC25A4 SLC25A51 SLC26A11 SLC29A3 SLC30A1 SLC30A4 SLC30A8 SLC31A2 SLC34A2 SLC35A4 SLC35B2 SLC35D1 SLC35E1 SLC35F3 SLC38A8 SLC38A9 SLC39A5 SLC39A6 SLC3A1 SLC41A3 SLC44A1 SLC46A1 SLC4A11 SLC4A3 SLC4A7 SLC51A SLC5A12 SLC5A8 SLC61A1 SLC6A1 SLC6A14 SLC6A15 SLC6A5 SLC6A7 SLC7A1 SLC7A10 SLC7A4 SLC9A1 SLCO2A1 SLITRK4 SLK SMAP1 SMARCA4 SMARCB1 SMC2 SMCO3 SMG5 SMIM11 SMIM14 SMIM18 SMIM26 SMIM28 SMIM7 SMKR1 SMPD2 SMPDL3B SMURF1 SMYD4 SNAP91 SNAPC5 SNF8 SNIP1 SNPH SNRNP48 SNX11 SNX16 SNX18 SNX20 SNX22 SOCS3 SOCS4 SOX1 SOX11 SOX2 SOX4 SP4 SP7 SP8 SPAST SPATA22 SPATS2L SPDL1 SPDYA SPIC SPOCK3 SPP1 SPRED1 SPTLC3 SQLE SRFBP1 SRGAP2 SRM SRP9 SRPK2 SRPRA SRSF3 SSH2 SSX2IP ST14 ST3GAL3 ST8SIA2 ST8SIA4 STAB1 STAM2 STARD3 STARD5 STAT4 STEAP2 STEAP3 STIM2 STK24 STK38 STK38L STMN1 STOM STRIP2 STX11 STX16 STX1B STX2 STX3 STYX STYXL1 SUCNR1 SUDS3 SUGCT SUGP1 SULT4A1 SULT6B1 SUPT20H SUPT6H SURF2 SUSD5 SUV39H2 SWT1 SYCN SYCP1 SYNDIG1L SYT1 SYT12 SYT13 SYT17 SYT6 TACC3 TACR2 TAF15 TAF4 TAF4B TAF5L TAF7L TANGO2 TARBP1 TARDBP TAS1R1 TAS1R3 TASOR2 TBC1D1 TBC1D12 TBC1D7 TBC1D9 TBCC TBCCD1 TBCE TBL3 TBX19 TBX4 TBXAS1 TCAF2 TCEA1 TCERG1 TCERG1L TCF12 TCHH TCOF1 TCP1 TCTN1 TDG TEDC2 TENM1 TERF1 TET3 TEX2 TFCP2 TFDP1 TGFB2 TGFB3 TGFBRAP1 THAP5 THAP9 THG1L THNSL2 THOC2 THOC3 THRAP3 THUMPD2 TIA1 TIAL1 TICRR TIGAR TIPARP TIRAP TLCD2 TLCD3A TM2D1 TM2D2 TM2D3 TM4SF19 TM9SF4 TMC1 TMCC3 TMED10 TMED2 TMED4 TMEM11 TMEM120B TMEM123 TMEM132B TMEM150C TMEM156 TMEM164 TMEM174 TMEM186 TMEM201 TMEM209 TMEM216 TMEM220 TMEM243 TMEM272 TMEM273 TMEM38A TMEM39B TMEM52 TMEM52B TMEM63B TMEM63C TMEM69 TMEM80 TMEM82 TMEM94 TMPO TMPRSS12 TMSB15B TNFRSF11A TNFRSF17 TNFSF11 TNIP3 TNNC1 TNNC2 TNNI2 TNNI3K TOMM34 TOMM7 TOMT TOP1MT TOP3A TOP3B TOR3A TP53INP2 TP63 TPBG TPD52 TPGS1 TPM3 TPM4 TPP1 TPRA1 TPRG1L TPST2 TPX2 TRABD TRABD2B TRAF2 TRAK2 TRAM2 TRHDE TRIB1 TRIB2 TRIL TRIM2 TRIM24 TRIM29 TRIM37 TRIM55 TRIM65 TRIM71 TRIP4 TRMT5 TRNT1 TRPC4AP TRPM2 TRPV1 TSC2 TSEN2 TSFM TSHB TSLIG1 TSLIG3A TSN TSPAN10 TSPAN3 TSPEAR TSR1 TTBK1 TTBK2 TTC13 TTC21B TTC34 TTC36 TTC4 TTI1 TTI2 TTLL12 TTLL5 TTLL6 TTLL7 TTN TUBB3 TUT4 TWNK TXLNA TXNDC11 TXNDC16 TXNRD1 TYR TYRP1 U2AF1 UAP1L1 UBA5 UBE2A UBE2B UBE2E3 UBE2G1 UBE2G2 UBE2H UBE2I UBE2N UBE2O UBE2R2 UBE2T UBE4A UBR3 UCHL1 UCK2 UCN3 UIMC1 ULK2 ULK3 UMODL1 UNC119 UNC13D UNC5D UNG UNK UQCC5 URM1 UROS USB1 USP1 USP12 USP13 USP15 USP19 USP2 USP31 USP32 USP33 USP36 USP47 USP5 USP50 UTP18 UTP25 UTP3 VAMP3 VANGL1 VAPA VBP1 VCAN VCP VCPKMT VDAC1 VDR VGF VGLL2 VIPR1 VIT VMA12 VOPP1 VPS26B VPS33B VPS37A VPS54 VRK3 VSIG1 VSX1 VTI1A WAPL WASF2 WDPCP WDR26 WDR31 WDR43 WDR44 WDR54 WDR75 WDR93 WDTC1 WFDC1 WFIKKN1 WFIKKN2 WHRN WIPI1 WNK1 WNT10A WNT11 WNT4 WNT6 WNT7B WNT8B WNT9A WRN WSCD2 WWC2 WWC3 XIAP XKR7 XPNPEP3 XRCC5 XXYLT1 XYLB YAF2 YARS2 YBX1 YEATS2 YIPF1 YJU2 YOD1 YPEL2 YPEL5 YRDC YTHDF1 YWHAH YY1 ZBED1 ZBTB2 ZBTB35 ZBTB38 ZBTB39 ZBTB44 ZBTB45 ZBTB5 ZBTB6 ZBTB7B ZBTB8B ZC3H12B ZC3H12C ZC3H14 ZC3H18 ZC4H2 ZCCHC10 ZCCHC2 ZCCHC7 ZCCHC8 ZDHHC13 ZDHHC14 ZDHHC15 ZDHHC16 ZDHHC18 ZDHHC9 ZEB1 ZFAND1 ZFAND5 ZFHX4 ZFP91 ZFYVE1 ZFYVE27 ZHX2 ZMAT3 ZMIZ1 ZMYND12 ZMYND8 ZNF142 ZNF143 ZNF277 ZNF335 ZNF341 ZNF367 ZNF385D ZNF536 ZNF608 ZNF638 ZNF648 ZNF652 ZNF692 ZNF711 ZNF740 ZNF800 ZNHIT3 ZNRF2 ZP3 ZRANB2 ZRSR2 ZSWIM1 ZUP1 ZW10 ZXDC

Column: 12864_2024_10573_MOESM1_ESM.xlsx-b_GEN_IDs-TES_Darkgreen
Genes (128): ABCD4 ADRA2C AKAP5 AP4S1 AQR ARFGAP2 ARHGAP1 ASPG ATP5MJ ATP6V1D BATF BDKRB2 BET1L BICRAL BTBD7 CCDC177 CCDC85C CCNK CDC42BPB CEP128 CEP170B CHST1 CLBA1 CLMN CREB3L1 DCAF5 DDB2 DDX24 DGKZ DGLUCY DISP2 DLL4 DNAJC5G EAPP EGLN3 ERG28 EVL EXD2 FAM177A1 FAM180B FAM181A FBXO33 FLRT2 FLVCR2 FSIP1 GDF15 GOLGA5 GPHN GSKIP GSTZ1 H3-3B HAUS2 HHIPL1 HR IFTAP INF2 INO80 ITPKA JMJD7 KCTD7 KLC1 LARGE2 LBHD2 LDLRAP1 LSS MAP3K9 MAPKBP1 MEIS2 MIPOL1 MLH3 NDUFAF1 NDUFS3 NRDE2 NSDHL PALS1 PGF PIGH PIK3C2A PITPNM3 PLA2G4F PLEKHD1 PLEKHH1 POMT2 PPP2R3C PRKD1 PSEN1 PTGR2 PTPMT1 PTPN21 RAD51B RAG2 SCFD1 SETD3 SHISA9 SLC1A2 SLC25A21 SLC35C1 SLC7A3 SLC8A3 SMOC1 SNAPC1 SPATA7 SPTBN5 SRP54 STAP2 STK32C STXBP6 SUSD6 TDP1 TDRD9 TERB2 TMEM62 TTC17 TTC8 TTC9 TYMS UNC79 VIPAS39 VPS18 VPS39 VRK1 VRTN VTI1B WARS1 WDR20 XRCC3 ZC2HC1C ZNF770

Column: 12864_2024_10573_MOESM1_ESM.xlsx-b_GEN_IDs-TES_Sienna3
Genes (1360): AADAT ABCA5 ABCB7 ABCC10 ABCF2 ABHD17B ACAA1 ACAA2 ACADS ACAP2 ACAP3 ACBD7 ACE2 ACKR4 ACMSD ACO1 ACOT11 ACOX2 ACSBG2 ACSL6 ACSS1 ACSS2 ACTR1A ACTR2 ACVR1 ACVR1C ADAM9 ADAMTS5 ADAMTS7 ADAMTSL3 ADGRG6 ADRM1 ADSS1 AFF2 AFMID AGTPBP1 AIMP1 AIP AK7 ALDH2 ALPK3 ALPL AMBRA1 AMPD3 ANAPC16 ANGPTL4 ANKFN1 ANKRA2 ANKRD10 ANKRD40 ANO10 ANO6 ANPEP ANTXR2 AOPEP AP1M1 AP1S1 AP1S3 AP5M1 AQP11 ARCN1 ARF4 ARFGEF2 ARFRP1 ARG2 ARGLU1 ARHGAP17 ARHGAP23 ARHGAP31 ARHGDIB ARHGEF12 ARIH1 ARL2BP ARL4C ARL6 ARMH3 ARPC4 ARRDC2 ARSI ARSJ ARTN ARVCF ASAH1 ASB6 ASF1A ASH2L ASPDH ASPSCR1 ASTN1 ATAD1 ATG5 ATG7 ATOH7 ATP10A ATP11C ATP23 ATP4B ATP5F1C ATP6V0D1 ATP6V1C1 ATP8A2 ATXN3 AUP1 AURKAIP1 AXIN2 B3GALNT1 B3GALT6 B3GNT7 B4GALT1 B4GALT5 BAG4 BAIAP2L1 BAMBI BARX1 BBS4 BCL2L1 BCL6 BEND7 BET1 BHLHA15 BHLHA9 BID BIN3 BLCAP BLTP3A BMERB1 BMF BMPER BMPR1B BNIP1 BORCS7 BRAT1 BRD3OS BSDC1 BSND BSX BTBD17 BTBD2 BTBD8 BTD BTRC BUD13 BZW2 C1GALT1C1 C1QL2 C1QTNF12 C1QTNF3 C2CD2 CAB39L CACHD1 CACNB2 CACNB4 CADM3 CALCRL CAMK1D CAPN10 CASKIN2 CATIP CBFB CBLB CBLN4 CCDC15 CCDC166 CCDC174 CCDC198 CCDC30 CCDC39 CCDC42 CCDC47 CCDC50 CCDC62 CCDC66 CCDC69 CCDC71 CCDC77 CCDC92 CCDC9B CCNB2 CCNC CCND2 CCNH CCNT2 CCP110 CCT5 CD151 CDADC1 CDAN1 CDC14A CDC16 CDC42 CDH4 CDHR5 CDK1 CDK17 CDK6 CDKL2 CDKN2AIP CDV3 CDX2 CENPH CENPK CENPV CENPX CEP112 CEP126 CEP19 CEP44 CEP57 CEP83 CES2 CFAP100 CFAP251 CFAP410 CFAP47 CFAP58 CFAP65 CFAP70 CFAP74 CFAP91 CGA CGNL1 CGREF1 CHCHD4 CHCHD6 CHL1 CHMP7 CHRND CHST13 CHTOP CIAPIN1 CIMIP2A CISD3 CITED4 CKAP5 CLCC1 CLCN4 CLEC14A CLK4 CLPX CLTB CMTM4 CMTM7 CNN3 CNOT2 CNTN3 CNTN6 CNTNAP5 COASY COG4 COL25A1 COL4A6 COLGALT1 COMMD1 COPG1 COPS2 COPS3 COPS7B COQ6 CPD CPEB3 CPOX CPXM2 CRISPLD2 CROCC CRYBA4 CRYBB1 CRYGN CRYL1 CSDC2 CSTF3 CTBP2 CTC1 CTCF CTLA4 CTNNA3 CTSC CTSH CTSK CUTC CXCL12 CYFIP2 CYSLTR1 CYTH1 DAB2 DAP3 DBI DBT DCAF1 DCAF13 DCAF4 DCAF7 DCTN3 DCTN5 DDB1 DDHD1 DDI2 DDX20 DDX25 DDX59 DENND6A DENR DET1 DGCR6L DGCR8 DHRS7B DIPK1B DIPK1C DIS3L2 DISP3 DLGAP4 DLGAP5 DLK1 DMRTA2 DNAJC11 DNAJC3 DNAJC6 DNAJC7 DNAL1 DNAL4 DNALI1 DNASE2B DNM1 DNM1L DOT1L DPH7 DPP10 DPP7 DRAM1 DRC3 DRC9 DRD1 DRD4 DSCAML1 DTD1 DTHD1 DUSP14 DVL1 DYDC1 DYNLT2 DYRK1A EDA2R EEF1AKMT3 EEF1AKMT4 EEF2K EFCAB7 EFHC1 EFHC2 EFR3A EFTUD2 EGFL7 EHD3 EIF1B EIF2AK2 EIF2B2 EIF2S1 EIF3E EIF3I EIF3J EIF3L EIF4ENIF1 EIF4H ELAVL2 ELOVL7 EMP2 EMSY ENKUR ENOPH1 ENOX2 ENPP4 ENPP5 ENPP6 ENTR1 ENTREP2 EPB41L1 EPHA3 EPN3 ERAL1 ERG ERGIC3 ERLIN1 ESM1 ESPL1 ESR2 ETF1 ETFA EXOC2 EXOC7 EXOG EXOSC10 EXOSC9 EXT2 EYS EZH1 F2R F9 FAAH2 FAM131B FAM135B FAM161A FAM219B FAM32A FAM53A FAM53B FAM78A FARP2 FASTKD5 FAXC FBH1 FBLN2 FBXL17 FBXO5 FBXO7 FCF1 FDPS FDXACB1 FES FGD5 FHIP2A FIGNL2 FITM2 FKBP4 FLOT2 FLT3 FMNL2 FNDC10 FNDC3A FNDC3B FNIP2 FOXB1 FOXN1 FOXP1 FOXP2 FPGT FRMD4A FSD2 FUBP1 FUNDC1 FXR1 FZD1 FZD7 FZR1 G3BP2 G6PC1 GABPA GABRA1 GABRB3 GAD2 GALNS GALNT1 GALNT11 GALNT4 GAPDH GAS1 GATAD1 GATB GATM GCK GDAP2 GDF2 GET1 GET4 GFI1B GFM1 GIPC1 GJA8 GJA9 GJD4 GLB1 GLP2R GLRX3 GLT1D1 GLTP GMFB GNL2 GNPTAB GOLGA1 GOLGA7 GOT1 GOT2 GPAT4 GPATCH11 GPATCH2 GPBP1L1 GPC6 GPR12 GPR155 GPR156 GPR17 GPR176 GPR6 GPR61 GPR63 GPRC5B GPX7 GRAMD1B GRAMD2B GRB10 GRIN2A GRIP2 GSG1L2 GSK3B GSS GTF2E2 GTF2H1 H6PD HACD2 HACD4 HAS3 HAT1 HBP1 HDAC8 HEATR5B HEPACAM2 HERC4 HEXA HHAT HHATL HHEX HHIPL2 HIBADH HINFP HK3 HLTF HM13 HMBS HMGN1 HMOX2 HNRNPH1 HNRNPU HOMER2 HOOK1 HORMAD2 HP1BP3 HPS1 HS1BP3 HSD17B1 HSDL2 HSF2 HSP90B1 HSPA13 HTR1D HTR2C HTR4 HUNK IARS1 IDH1 IDH3A IDI1 IDS IFNAR2 IFT46 IFT54 IGF2 IHO1 IKZF3 IL13RA2 IL1B IL1R2 IL20RB IL21R IL33R IL6ST IL7 IMPDH2 INHA INSYN2A INTS1 INTS11 INTS14 INTS8 IP6K3 IPO11 IPO5 IPPK IQCK IRAK1BP1 ISL2 IST1 ITGA9 ITIH5 ITPR1 ITPRIP JADE1 JAK1 JAK3 JAM3 JPT1 KAT6A KATNB1 KBTBD12 KCNAB2 KCNG3 KCNJ1 KCNJ3 KCNK15 KCTD12 KCTD16 KCTD17 KCTD3 KCTD8 KHDRBS1 KIAA0319L KIAA0586 KIAA0825 KIAA1614 KIF1B KIF27 KIF2C KIF6 KIF9 KLF3 KLHDC10 KLHDC2 KLHDC3 KLHL12 KLHL14 KLHL17 KPNA4 KPNB1 KREMEN1 LAMA3 LAMA4 LAMP2 LANCL3 LAP3 LARP1B LASP1 LCTL LDAH LDB1 LEF1 LEPROT LGALSL LIF LIMCH1 LIN52 LIN7C LINGO3 LMAN2 LNPK LONP2 LONRF1 LOX LPAR6 LRCH3 LRRC8A LRRTM3 LSG1 LSM14B LTN1 LXN LY86 LYPLA2 LYRM1 MAB21L4 MAD2L2 MAFK MAN1A2 MAN2C1 MAPRE1 MARCHF11 MARCHF2 MARCHF6 MARK1 MATCAP1 MBNL2 MBTD1 ME1 ME2 MED14 MED22 MED24 MED31 MEF2C MEF2D MEMO1 MEST METAP1 METRN METTL22 METTL8 MEX3A MFN1 MFSD2A MGAT3 MGAT5 MICALL2 MICOS13 MIER1 MKNK2 MLF1 MLST8 MMADHC MMEL1 MMP9 MNAT1 MOGAT2 MORN3 MOSPD1 MPC1 MPHOSPH9 MPST MPV17 MRAP MRPL1 MRPL23 MRPL58 MRPS22 MRPS31 MRPS34 MSANTD1 MSANTD2 MSTN MTF1 MTFMT MTG1 MTMR1 MTMR10 MTRES1 MTREX MTSS1 MTUS1 MUL1 MYBBP1A MYCBP MYCBPAP MYCN MYD88 MYDGF MYO1H MYOD1 MYPN NAA30 NABP1 NAP1L4 NCAPD2 NCKAP1 NCLN NDC1 NDRG4 NDST1 NDST4 NDUFA1 NDUFB10 NDUFB3 NDUFS7 NEK2 NEK3 NELFCD NETO2 NEUROG2 NEXN NFASC NFIA NFKB1 NFRKB NFS1 NFYA NFYB NGEF NHLH1 NIBAN1 NIN NINJ1 NIPAL3 NKAP NKAPD1 NKTR NLK NMB NMD3 NME8 NOC4L NOX5 NOXO1 NPHP1 NPM3 NPSR1 NRG4 NSMCE1 NSMCE4A NT5C1A NT5M NTMT1 NUBP1 NUBP2 NUDC NUF2 NUP107 NUP88 NUSAP1 NVL NXPH3 OCIAD1 OCRL ODAD4 ODF2 OMD OPRL1 ORAI2 ORMDL3 OSBPL10 OSBPL2 OSCP1 OSTF1 P3H2 PAAF1 PABPC1 PACSIN1 PACSIN2 PAFAH1B1 PALB2 PALM2AKAP2 PAN2 PANK4 PAPPA2 PARP16 PASD1 PCBD2 PCDH20 PCDH9 PCGF2 PCMT1 PCOLCE2 PCSK4 PCTP PCYOX1 PCYT1B PDCD1LG2 PDCD4 PDCL2 PDE4A PDE4DIP PDHB PDIA2 PDP2 PDPK1 PDPN PDRG1 PDXDC1 PEBP1 PECAM1 PERM1 PFDN1 PFDN2 PFN2 PGS1 PHB2 PHETA1 PHF21B PHF5A PHLDB2 PHTF1 PIAS2 PID1 PIGG PIGU PIK3R2 PIM3 PIMREG PIP4K2B PIP5K1C PITPNB PJVK PKDREJ PLA2G10 PLCG1 PLCZ1 PLEKHA5 PLEKHB2 PLK4 PLK5 PLOD1 PLS3 PLXND1 PM20D1 PNISR PNO1 PNPLA2 POC5 POGLUT3 POLD3 POLE2 POLK POLR1E POLR2D POU1F1 POU3F1 PPFIA4 PPFIBP1 PPM1A PPM1L PPME1 PPP1R14C PPP1R7 PPP1R9B PPP4R1 PPT1 PRDM15 PRDX6 PRIMPOL PRKAR1B PRKAR2A PRKAR2B PRKCD PRKCE PRMT9 PROS1 PRPS1 PRRG4 PRRT1B PRSS55 PSMA5 PSMA6 PSMA7 PSMB7 PSMC1 PSMC2 PSMC5 PSMD6 PSMD9 PSME3 PSME3IP1 PSME4 PSMG3 PSTK PTBP1 PTCD3 PTEN PTGER2 PTGFRN PTGS2 PTK7 PTPA PTPN1 PTPN11 PTPN2 PUS7 PUSL1 PXK PYCR1 PYGO1 QPRT RAB14 RAB23 RAB29 RAB31 RAB3IP RAB5A RABGGTB RAD17 RAD18 RAD50 RAD51AP1 RAD52 RAD9B RAF1 RAI1 RALGAPA2 RALGPS2 RAMP1 RANBP1 RANBP3 RANGAP1 RAP1GAP2 RAPGEF3 RAPH1 RAPSN RARRES1 RASGRF2 RAX RBBP7 RBFOX1 RBFOX2 RBFOX3 RBM19 RBM38 RBM45 RBM8A RBX1 RC3H1 RCC1 REXO2 RFC1 RFFL RFNG RGS22 RGS5 RHBDD2 RHOA RHOBTB3 RILP RILPL2 RIMS4 RIPK1 RNF11 RNF115 RNF121 RNF123 RNF138 RNF14 RNF144B RNF169 RNF34 RNPEPL1 ROBO1 RPL3L RPN1 RPP30 RPS27L RRH RRP9 RSF1 RSPH1 RUBCNL RYK S100A14 SALL3 SAMD12 SAMTOR SAP30BP SARAF SASS6 SAXO2 SBNO2 SCAI SCARB1 SCLY SCOC SCPEP1 SCRT2 SCYL3 SDCBP2 SDHA SDK1 SEC13 SEC22A SEC24A SEC61B SELENON SEMA7A SENP2 SENP6 SEPTIN11 SERINC3 SERP1 SERPINE3 SETD6 SEZ6L SFXN2 SGIP1 SH2D1B SH3BGR SH3BP4 SH3GL1 SH3PXD2A SHH SHOX2 SHPK SIAE SIK1 SIPA1L1 SKA1 SKIDA1 SLA SLC12A5 SLC13A4 SLC15A4 SLC20A2 SLC22A7 SLC24A1 SLC25A10 SLC25A14 SLC25A25 SLC25A42 SLC25A43 SLC25A46 SLC25A48 SLC2A1 SLC2A10 SLC2A11 SLC2A2 SLC30A2 SLC32A1 SLC35A3 SLC35A5 SLC35G2 SLC35H1 SLC38A11 SLC38A12 SLC39A14 SLC44A5 SLC4A4 SLC5A5 SLC5A9 SLC6A6 SLC6A8 SLC7A14 SLC9A6 SLTM SLU7 SLX4 SMAP2 SMARCA5 SMARCD1 SMARCD2 SMARCD3 SMC1A SMCO4 SMDT1 SMG6 SMG8 SMIM32 SMIM5 SMTNL2 SNRPB2 SNX6 SNX8 SOX9 SPA17 SPACA9 SPAG16 SPAG6 SPATA18 SPATA2 SPATA20 SPATA6 SPCS2 SPECC1 SPEF1 SPG7 SPINK2 SPIRE1 SPMAP2L SPPL3 SPR SPTSSA SPTY2D1 SQOR SQSTM1 SRD5A1 SRGAP1 SRP72 SRPK1 SRPRB SRRM1 SRSF1 SRXN1 SSB ST6GALNAC4 ST7L ST8SIA1 STAG1 STAG2 STAT3 STAU1 STK40 STOX1 STX12 STX6 STX7 SUCLG1 SUCLG2 SUCO SUGT1 SULF2 SYNRG SYS1 SYT4 TADA1 TAF12 TAF1D TAFA3 TAFA4 TAPT1 TBC1D22B TBC1D8B TBCEL TBPL2 TBX1 TCEA2 TCEA3 TDRD3 TEC TECPR1 TECRL TEKT1 TEKT2 TEKT3 TENT5A TENT5D TESK2 TEX10 TEX14 TEX261 TFAP2C TFG TFPI TGOLN2 THAP1 THEMIS THNSL1 THOC7 THSD4 TIMM13 TIMM17A TIMM22 TIMM44 TIPIN TLCD3B TLE3 TLR3 TLR5 TMCO1 TMEM130 TMEM138 TMEM169 TMEM17 TMEM231 TMEM233 TMEM248 TMEM43 TMEM45A TMEM50A TMEM63A TMIE TMLHE TMTC1 TNFRSF4 TNIK TNIP1 TNKS TNKS2 TNNI1 TNR TOM1L1 TOP1 TOR1B TP53BP2 TPD52L2 TPI1 TPMT TPPP TRAF1 TRAF3IP2 TRAFD1 TRAPPC3 TRAPPC4 TRAPPC6B TRERF1 TRIM59 TRIOBP TRMT6 TRNP1 TRPM7 TRPS1 TSGA10 TSPAN9 TSR3 TTC19 TTC39B TTK TTL TTLL4 TUBAL3 TUSC2 TVP23A TXNDC12 TXNRD3 TYW3 UBA3 UBA6 UBB UBC UBE2F UBE2K UBE2L3 UBE2Q1 UBE2Q2 UBE2QL1 UBE2V1 UBE4B UBN2 UBR7 UBXN4 UBXN6 UCK1 UCKL1 UFL1 UGDH UHRF1 ULK4 UPF1 UPF3B UPP2 USP10 USP16 USP18 USP22 USP28 USP3 USP4 USP48 USP53 USP7 VANGL2 VAPB VAV2 VAV3 VEGFA VEGFC VENTX VGLL3 VIPR2 VMO1 VPS11 VPS26A VPS8 VSNL1 VWA1 WAC WBP2 WDR48 WDR5 WDR6 WDR73 WDR74 WEE1 WNT8A WSCD1 XPC XPR1 XRCC4 YJEFN3 YME1L1 YWHAZ ZBTB1 ZBTB21 ZBTB25 ZBTB33 ZBTB46 ZBTB8A ZC3H15 ZFAND4 ZFAND6 ZGRF1 ZMYND10 ZNF280D ZNF365 ZNF385C ZNF410 ZNF511 ZNF512 ZNF622 ZNF76 ZNF821 ZNF830 ZPBP2 ZRANB1 ZSWIM8
